Paper: PMC10901379
Gene lists read by software from the paper's tables and supplementary files (Rummagene). Names were converted to human gene symbols, whatever the organism studied; row order is not kept.

Column: sciadv.adk3074_sm.pdf-13-Ki67
Genes (8): CD274, CD63, CXCL12, FOXP3, ICOS, MRC1, S100A4, TSG101
